Paper: PMC3958134 (part 1 of 4)
Gene lists read by software from the paper's tables and supplementary files (Rummagene). Names were converted to human gene symbols, whatever the organism studied; row order is not kept.

Column: tx400402j_si_002.xlsx-350-Unnamed_1
Caption: tx400402j_si_002.xlsx
Genes (211): MEF2C NPTX2 CD9 SELENOP NQO1 AKR1C3 FABP3 FLT1 GABRB2 USP28 AMIGO2 CDH6 EDNRA TNIK PLOD2 DNER ATRNL1 GJA3 SLC39A8 LRRC3B SCML1 ASXL3 CPNE4 SCGB3A2 SLITRK6 NQO2 PLA2G2A SLCO4C1 EDN1 TFAP2A FOXD3 SEMA3C PLA2G4A THRB DAZL TAC1 FZD10 CEP126 NRG1 UNC80 CXCL12 TTC29 RHOB IGFBP3 SLC6A8 SULT1C2 HAS2 ITGA9 DACT1 IGFBP7 GREM1 HMX2 SFMBT2 CDH18 BAG2 EYA4 CASP8 MGARP FEZF2 ERBB3 UGT8 SYT14 SYTL4 KITLG FABP7 DOK5 GPM6A ARID5B NMNAT2 GRP SPINK2 PPARGC1A IFI16 ITGA8 FAM162B MCC RFTN2 TBC1D30 PLAU SCN4B EMP1 ANXA2 CHST15 FYB2 BCL11A EPB41L3 DEPDC7 SPAG6 DCC HAPLN1 C3orf52 SLC7A11 ONECUT2 ANGPT1 GAD1 PRSS23 FZD5 SLC27A3 PAX7 KANK4 DMRT3 LDB2 LHX2 LHFPL6 CFAP95 MYO3B SLC8A1 PAQR5 SNAI2 NR2E1 RASSF10 POLR3G C8orf34 COL1A2 NANOG SOX1 CNRIP1 RADX FAM110C PCDH10 SLC6A16 HLA-DQB1 MBNL3 FAM13C STMN2 STC1 RGMA PRKCB LRRN3 NKAIN3 ARHGAP18 OLFM3 NOG ST8SIA3 CLDN11 NAV3 SLIT2 RND3 GABRB3 BMPER ZNF385B CNTN1 CALB1 SOX9 L1TD1 DCAF4 TNFRSF11B ACSM3 LPAR6 ESRRG CHRM3 TFAP2B TRPS1 CHL1 GALNT3 PHLDA2 RIMBP2 RBFOX1 SERPINB9 PAX3 C6orf141 S100A11 LRRC4C PDK1 RAB31 TFPI MACC1 GNG11 BNIP3 ADAMTS15 NEFL SYNPR BCHE PPIC MSX1 EDNRB SNAP25 SIX3 PIPOX TFAP2C C11orf96 NANS CYP1B1 TPD52L1 GRHL3 LAMA4 GADD45G LINGO2 RBMS3 BEX5 COL5A2 GPR160 TES CDH9 ANGPT2 DOCK9 KCTD12 RAB3C MSX2 CTHRC1 BMP5 DPP10 TRNP1 NPY NEFM PRKCH MYF5 ETS1 ZIC1 ADCYAP1 GAP43

Column: tx400402j_si_002.xlsx-450-Unnamed_1
Caption: tx400402j_si_002.xlsx
Genes (460): FZD2 PAX3 NMNAT2 COLEC12 GAD1 TFAP2C UGT8 SLCO4C1 LRRN3 DACH2 KLF5 SLC35G2 LY75 PLAU FAM43A GJA3 ZNF385B PRRG1 ASXL3 GABRB3 ACSL1 ATF3 PREX1 SOX1 NANS BHLHE40 FOXC1 AKR1C3 DAZL SYNPR ESRRG FABP5 CNRIP1 UTF1 NABP1 SMARCA2 SULT1C4 VAV3 SLC19A3 FYB2 ENC1 ARID5B FAM241A FGD5 DUSP5 BEST4 LRRTM1 PTN LACTB PDPN GNG4 GNG11 H2AC6 GRHL3 NFE2L2 GREM1 RHOBTB3 SPINK1 LGALS3 IGFBP7 ENO1 CEP126 NR2E1 EYA1 YPEL2 SNAP25 INSC ATP8B1 SALL2 SLC4A11 MBNL3 LDB2 DLK1 TRPS1 DENND1B LAMA4 DCAF4 GALNT3 RAB31 NWD2 LYN DCC EMP1 COL6A3 SEC24D CXCL12 MGARP VCAM1 CPE MAP3K8 KCND2 PARM1 TPD52L1 PROX1 FZD5 CLU GPR160 CDK6 CHAC2 SCGB3A2 EPAS1 SOX9 DPYD TNFSF11 CFAP95 KCNK1 SEMA3C WNT5B PLAT SLC7A11 ST8SIA4 DMD SLFN12 CPVL ZNF503 KIF13A RAB3C CYP1B1 MUC15 PRDM1 GABRA5 RBMS3 ELAVL3 DPPA5 SLC2A3 LINGO2 AMIGO2 NPTX2 CXCL5 OLFML3 NQO1 NQO2 NETO1 GADD45G SLC39A8 RIMBP2 USP28 CXCR4 SEMA3E LYSMD2 MEF2C SLC25A30 KITLG TSHZ1 PLCE1 FABP7 LRRC4C SHISA2 TNFSF9 EYA4 CNTN1 MUC4 DRC11 GPD1L NEFL SCN4B ECPAS PLD1 TMEM74 NANOG BCL11A H2BC21 SFRP1 S1PR5 TRABD2B PGK1 SCML1 HES5 CCL26 ARHGAP6 ATRNL1 PITX2 ETS1 EIF4EBP1 MCC NEFM CDH18 TBC1D30 NPR3 LAYN IFI16 MBNL1 BEX1 DRD4 MYF5 TMEM64 SULT1C2 FAM114A1 GALNT18 SNCA SLC7A5 LHFPL6 LRRC3B MYOF SAT1 DHRS2 SOSTDC1 SUSD3 PID1 PCDH20 COL1A2 RFLNB SLIT2 RSPO2 PDK1 MT1X GADD45A CLIC6 RGCC WNT4 JAZF1 ATP9A MFAP3L SOCS3 RASSF10 CEBPD TAC1 LRRC17 TTC29 ABCB6 ARHGAP18 C6orf141 ACSL4 MACC1 IFI30 NRIP3 DNER SELENOP TFPI CNMD HNMT MNS1 GRIA4 TMEM154 CCNG2 PPARGC1A EPB41L5 SOX11 TFAP2A MSX2 NR2F2 FAM13C SLC16A7 SLC1A3 SFMBT2 KCNJ13 CAV2 GGCT ATP6V0D2 BAMBI TMEM132D ITGA9 SLITRK6 SLC6A8 FABP3 TNN FBXL16 BMP5 PRSS23 TWIST1 CPNE4 SIX3 PAX7 CDH6 COL21A1 BNIP3 GPM6A DLC1 RUNDC3B GAP43 BRI3BP PDE3A GABRB2 TCF24 RHOB PCDH9 MYCN MSX1 THRB PHLDA2 ZYG11A GPR37 TMEFF2 DACT1 ACSM3 RPS24 STMN2 ITIH5 ELK3 GLT8D2 S100A10 RND3 HLA-DQB1 OLFM3 BTG3 POU3F3 ENPP2 LIM2 PDE4D DOCK9 BEX5 ADAMTS15 SPAG6 CR1L KLRG2 SLC16A4 ZFYVE16 TMEM255A PRKCB FEZF2 FOXD3 BMPER JPH1 NFIA RFTN2 FLT1 TRIM9 COL5A2 NAV1 CNTN2 STOX1 TNIK PLOD2 ERBB3 C3orf52 EDNRB ZPLD1 MICB ARHGEF4 SPP1 PAQR5 SLC8A1 TEX15 VASH2 CDH9 STC1 ITGA8 FAM162B ADAMTS1 CDCA7L C11orf96 LPAR6 ADCYAP1 RORB HERC5 HAS2 ANKH DPP10 ANXA2 PPIC ONECUT2 ID4 S100A11 DTNA PLA2G4A CASP8 KRT18 SH2D5 TES RELN IGFBP3 SLC40A1 SFRP2 SCUBE2 CDC50B TOX3 SNAI2 CHODL NRG1 CHST15 NAV3 SGMS2 EDN1 ANGPT1 USP49 RADX RAB29 OSBPL10 FAM162A P4HA2 EPB41L3 VAMP8 CCDC136 CA4 CHL1 SOX10 PRKCA BDNF BCHE CALCB MAMDC2 CYRIA NOG MEOX1 SPINK2 CTHRC1 TFAP2B GPR155 PYGL FAM110C BBS9 GLIS3 DEPTOR PTX3 ANGPT2 CLDN11 ADORA2B SFN NPY BACE2 GPRC5B PPP1R14C PIPOX CALB1 F2RL2 TIFA PLA2G2A SERPINB9 CYP1A1 KCTD12 ALDH1A3 MAP2 MAOA RGMA PCDH10 LGR5 SYTL4 KANK4 DENND2C HAPLN1 ATP8B3 LRP11 SLC6A16 ST8SIA3 SOX8 CORO2A EDNRA SMOC1 RBP1 VGLL3 BAG2 CDH1 ANG TRNP1 COBL TACSTD2 L1TD1 DLL1 FGFBP3 TNFRSF11B NR3C1 H2BC5 POLR3G TOX DEPDC7 CD9 GUCY1B1 H2BC12 SALL3 OPCML

Column: tx400402j_si_002.xlsx-550-Unnamed_1
Caption: tx400402j_si_002.xlsx
Genes (1180): SLC19A3 CDH18 WRNIP1 ASNS NQO2 CLIC6 PDPN CYP26B1 BAMBI SLC2A13 TAOK3 HEPH RBP7 GYPC SMAD2 GNG11 INHBE DLG5 ICAM3 FGFBP3 TMEM64 HLA-B HERC5 VGLL1 SLIT2 SH3KBP1 MYOCD ZNF503 CHCHD4 ADGRL4 TPBG OAT GAP43 L1TD1 LRRTM1 PAG1 FOXD3 BEX1 NLN NSUN6 PCDH20 NANS IER3 NSD2 BMP8B LMO1 MEOX1 CELF4 CHGA ARHGAP6 CAMK2N1 PAX6 RAB20 BICC1 PLS1 SLC9B2 PDIA5 CDK19 ALCAM CEP85L MACROD2 GTF2I MID1IP1 MFAP3L COMTD1 RNF128 HAPLN1 STMN2 DKK3 NOCT IST1 SAMD4A LPAR6 STXBP6 GALP DLX3 GPR160 USP28 SEZ6 FUBP1 MPC1 NANP ZNF385B CXCR4 CNPY1 NRIP1 CLDN7 PRKCB MYO5B H2BC5 MAPT TOX3 MAP2 RNASE4 EPB41L5 PLXNA2 NR2E1 NKAIN4 CDH6 NR2F1 KAT6B IFI30 SPAG9 DOK5 VCAM1 CSHL1 MSX1 GUCY1B1 RAB40B TFAP2A C11orf96 GCH1 EPSTI1 CA3 LACC1 KITLG RRS1 DPYD ZNF436 ATXN1 SLC7A11 DENND4A PKM WFDC2 SMAD1 ADAMTS1 ID4 TSC22D1 ST8SIA4 CCDC177 HPDL SCCPDH ABCB6 FBXO2 PPM1J DUSP6 ESYT2 OGDHL DEPTOR DACT1 TNFRSF12A BCHE RIMBP2 FAM162A OSTF1 FAR2 S100A10 ANO3 TENT5B SMARCA2 ARID5B KLF15 PAX3 SRXN1 CFAP96 SOX10 RNF43 PURG SHISA2 EPB41L3 PRUNE2 FYB2 ZMYND11 NIN SDF2L1 PDK1 HESX1 PITPNM3 UNC5D ENPP1 TRIM9 NEFM SNAP25 TMEM178A AR SLC25A33 USP43 NFE2L2 RASGEF1A MBNL1 SFN RAB29 H2BC21 NWD2 MICAL1 GARIN1B DNAJC12 HSPA4L CHODL GLT8D2 TMEM205 SOX11 COL12A1 TLK1 DRD4 STAU2 PCMTD1 OLFML2B FBN1 LAYN SCN3A CLSTN2 CDH9 TMOD2 CHST15 CCNE1 TBC1D30 ADCYAP1 SEC24D SOSTDC1 NELL2 TENM1 FABP3 HAS2 COL6A3 ETS1 GRHL3 FAM13C EPAS1 CEBPB NOVA1 ARX OAF LYPD6 HNRNPC TNFSF4 TOX PDLIM3 FEZF2 MYF5 ASB9 PHLDA2 ENPP4 SNAI2 ZIC1 RGS10 GRIA4 LARP7 RND2 AHNAK2 LYSMD2 RASSF5 PCDH10 OLFM3 MSX2 TSLP NEFL BNC2 GPR37 ERO1A PRXL2C OXR1 CXCL6 CYRIA COL1A2 SGMS2 PLP2 ZEB2 COL11A1 TLE5 FAM107A ZNF600 SLC16A7 TJP2 RAB27B SLFN5 ASXL3 STAT5B POPDC3 TTC29 RGMA C2CD2 SCN1A FAH CCNA1 SEL1L3 CLYBL ENO1 NRDE2 DCAF12L1 PRRG1 PALM3 SLC1A3 CDH8 IGDCC4 SLC30A4 HIF3A ZNF827 RFLNB SYNM SGK1 ACSM3 H2AC6 TMEM100 ATP8B1 HNMT MOCOS PLPP5 KLF5 ARRDC4 FAM241A NOG RAB31 ACSL4 ATRNL1 SYNE1 CIRBP SLC16A4 ARRB1 FBXL14 PLXDC2 PGK1 GRIA2 MICB CDC42EP5 PROCR NME8 RNF130 GLB1L3 LIM2 ESRP1 RASGRP2 BDNF PLAU PMAIP1 SALL4 AP4S1 WWTR1 PTN TCERG1 PRKCA JPH1 ADGRB3 CYTH2 KBTBD8 ARHGAP44 ASPHD1 PLSCR1 VASH2 ENPP2 LRIG3 DENND1B DLC1 POLR3G BCOR CNKSR2 RIPPLY3 TPD52L1 NAV3 NABP1 PPP1R14C CYP1B1 HGF SLC25A21 FKBP1A DUSP5 HEBP1 SMYD2 PHLDA1 RPRD2 PYGL CAV2 CCBE1 PPIB YPEL2 RASEF TSLIG3A METRNL MSI2 FMO1 UBASH3B NRG1 STRA6 LRRC4 GPRC5B ZIC3 PXDC1 ZBTB26 KIT PABPC4L CEMIP2 SFRP1 TMEM18 CPNE4 PPIC PKIB PPP1R3C SERPINF1 DERL2 GJB2 SNCA ITGA9 CCDC80 ITPR2 TAGLN2 MNS1 ANXA5 SLC7A10 C8orf34 RAC2 DDIT4 OCLN CCDC136 GADD45G DCAF4 YPEL1 PNLIPRP2 RPRML GSTM3 MT1X TES KIZ CNTNAP3 SELENOP DNALI1 HK2 ODAD3 LAMA2 ADAMTS3 AJAP1 IFI6 LZTS1 IL20RB CDK6 SERPING1 NEGR1 ERBB3 ADGRA2 MAOA DCXR FABP5 TMEM243 NMNAT2 MUC15 ALKAL2 BNIP1 FZD5 HPRT1 ANG ANOS1 CYTL1 POU2F3 PPARGC1A MANEAL CFAP95 TMEFF2 SLC46A3 CCDC88C CHP2 ELF3 STEAP1B GSTP1 GLS EMP1 PPP1R1A SEMA3E JCAD COL21A1 TCF24 STUM S100A11 BTN3A2 ELK3 PCDHB7 COL4A6 VAMP8 LRRC17 GABRB3 SLC40A1 SUSD3 PLAT KCNK12 CTHRC1 EYA1 OPN3 PRNP PPM1K GPC3 COL5A2 FAM110C SPOCK1 HOPX CDH17 GGCT CRIP1 TRPC4 PARM1 SDCCAG8 NTS TAF9B PMS1 GDAP1 ZNF750 PNCK SP140L ADORA2B KHK CFAP210 CYB5A TRIM14 CHGB ATP23 NLGN1 RHOBTB3 KIRREL3 SIX3 CDH11 RAB3C DTNA INSC SLFN12 CRYBA4 CSRP1 LYPD3 SLC7A1 ESRRG CA8 ASTN2 IDH3A DCC SOX1 CLDN11 EIF4EBP1 ERVH48-1 DENND2C CCKBR SLC39A8 FZD2 INPP4B NRXN1 MCC VAV3 MYLIP RTN1 COLEC12 RADX SMKR1 FOXC1 MYCL PRSS23 MAP3K8 ADAM28 TNFRSF11B CA4 ABAT CARD19 RARRES2 S100A4 THAP9 ECPAS LY75 MFNG RBBP8 SCFD2 SCUBE3 MEAF6 DENND11 EPB41L4B AKR1C1 SIX1 GADD45B COBL OTX2 EHD4 SLC35D3 SLC35F2 SLC25A12 NFATC4 FEZ1 COL1A1 PLAAT1 ME3 TWIST1 PREX1 WNT5B DUSP10 GLT1D1 IFFO2 DCX EIF5A TRNP1 RIMS2 ANXA2 SOX8 GNG4 THAP2 TFAP2B ZFP42 PGCKA1 CNTN2 SRPX PFKP C6orf141 DUSP23 AGBL1 RSU1 PTX3 LPAR3 KDELR3 ANKRD6 HMOX1 PDP2 WDFY3 CD74 NPNT MARCHF3 GALNT18 TACSTD2 EPC1 MAK EML4 TIGD1 NETO1 RCAN1 GLIS3 NRIP3 STXBP4 SFRP2 ZSCAN31 GSDME CTPS2 SPIRE1 ITPR1 ZNF207 SLC25A30 TSPOAP1 CTNND2 SMOC1 TEAD2 TIFA DNER RBMS3 CPE NR2F2 GALE LMO3 SLC7A5 PGM1 TGFB1I1 KCNK10 CACHD1 GALNT10 RPUSD3 P2RX4 UHRF1 OSBPL10 SERPINB9 SLC16A3 MYOF MBNL3 KIAA1958 CEBPD GSN ANGPT1 JAZF1 POU3F1 RAD52 CNTN1 SCN4B DOCK9 SOCS3 H2BC12 KCNJ13 PLA2G4A SGPP1 IFI16 DPYSL3 AKR1C2 ATP5MC1 SEMA3C ANKH RORB SLC4A11 OPCML EFS SC5D KIF23 SAT1 GDAP1L1 UQCC1 TCEAL2 DACH2 ACSL1 KRT18 SLC38A4 IRX4 SP8 SERPINI1 SETD7 FAM43A NXPH3 KLRG2 IPO5 MUC4 NMRK1 SCML1 LNX1 GJA3 COL5A3 DNAJC18 ITGA8 ARHGAP15 DYNC1I1 JUN SCNN1G HSPA12A FNDC5 NPTX2 ARAP2 SGCB MNX1 EGFL6 NKAIN3 HDAC9 CDON CLDN10 RHOQ CLDN4 AKAP9 ELOVL2 NSUN7 LCTL CNMD MOSMO AKR1C3 GPC6 SVOP NFIA NME1 AFAP1L1 SLCO4C1 LHX2 KCNK1 ZC3H12C ARHGEF3 TMEM132D REEP1 SULT1C4 CORO2A L1CAM SLC13A3 CNRIP1 PIPOX CBS CRABP1 P4HA2 NAALAD2 AK2 VGLL3 CMTM8 TNFRSF19 GREM1 SCUBE2 SOX2 TFPI DEPDC7 NMU MCOLN3 NOP16 S1PR5 FN1 ZNF165 WNT4 GRHL2 ZNF219 CD99 PCDH18 AGBL2 HPS3 LDHA ABHD14A SLITRK6 KDM4C GPM6A LRRC3B SLC8A1 KCNH5 TMEM267 CDH1 SCG3 GPD1L PCDHB4 KLF9 PLCG2 TMEM255A GNAS RASSF6 SH2D5 ATF3 BNIP3 MPZL2 GOLGA1 ARHGAP18 PPP1R3D C3orf70 RABGAP1L BEX5 THSD7B CR1L WFIKKN1 CADM4 GBX2 ANXA11 KANK4 LHFPL6 SHISAL1 HES5 GREB1L PLK2 PPP1R3B CXCL12 ITIH5 FAM162B PRKCH RHOB TEX15 C2orf68 SPAST KMT2A EYA4 PCSK1 CLIC4 EPHB2 HCK PRDM1 CYP4X1 BACE2 MYCN SLC10A4 POSTN WDFY1 CEP68 SLITRK1 FUT4 LACTB FABP7 CCDC3 TRIM38 GMFG SULF1 BRI3BP GPLD1 NMI PWWP2B F2RL1 CDC50B COL14A1 HLA-DRA CPVL SSTR2 WIF1 DOCK4 C3orf52 TNFSF11 NAV1 KLHL41 DYNLT2 G0S2 CXCL3 PROX1 FAM174B ALDH1L2 PLXNC1 MFSD6 CHL1 SLC6A16 GLCCI1 MAF RGS5 DMAC2L WDR72 MOXD1 S100A6 OLFML3 TRPS1 CAV1 CBLB HS3ST3B1 GJD3 KCTD12 ANGPT2 TESC CLEC11A CDH2 ZYG11A GLRX2 LMF1 EDNRA EOGT BMPER ANKRD1 SCAF4 SLC43A1 BCO1 RHEBL1 LFNG LDB2 MAP3K20 AGBL3 ST14 ADAMTS15 ATP10B NGFR CAVIN3 CWC22 ATP8B3 PAQR5 DPPA5 ARNT2 CYCS SLC6A8 NDRG4 TENT5C DNM3 MAL2 GCNT1 BCL11A KRT8 ZNF763 HLA-DQB1 TNN ONECUT2 DAZL TRIM6 STYK1 ZFYVE16 EPHA4 PDE4DIP UCHL3 RASA2 BEST4 PLXDC1 TP53I3 NPPB MED13L TAC1 CDH10 MSL3 CALCB STC1 BMP4 PRND CRABP2 DPP10 KIF13A NAP1L5 PLCE1 ICAM4 UGT8 EDN1 SPAG6 ARHGEF4 PPP2R2C NQO1 GABRB2 CXCL5 TRADD GAD1 KCNG1 RND3 CARD8 LRRN1 PITX2 SPMIP8 RCBTB2 BAZ1A TNIK TXNDC15 LAMA4 ATP6V0D2 PRDM16 HACD1 LRRC34 ST8SIA3 CORO1A PDE4D N4BP2L1 ARPC1B LBH KAT2B ZNF521 PAX7 SULT1C2 PNMA2 RGCC SLC1A1 RHOF PAX2 ERAP1 ZPLD1 CPED1 CYP1A1 PDE3A STEAP1 SPINK2 CLN8 EGFR WIPI1 SYTL5 COL23A1 ERP27 CCDC121 TDRP RASL12 ITM2A ABTB2 GADD45A PRSS12 CHN2 BHLHE40 CSTF2T SEC16B CCL26 STOX1 GABRA2 PPARA ELAVL3 ADGRG6 DCLK1 ZNF148 SOX9 DFFA LINGO2 RHOJ LRP11 FKBP14 SLIT3 GTF2H5 CASP8 IFIT5 TSEN15 NR3C1 MEF2C TANC1 MACC1 RFTN2 KLKB1 SPP1 RELN DHRS2 POU3F3 ZNF529 PPP1R9A SOWAHC TRIB3 IRF6 SNX1 CCM2L ELP4 LYST RBM24 PIP4P2 LRRN3 LGALS3 TMEM88 NPY PALM2AKAP2 BMP5 NANOG TSPO SEPSECS NFE2L3 PNP AMIGO2 LYN RUNDC3B TFAP2C MAMDC2 IMP4 ENC1 CEP126 ALX1 TC2N HERC6 CHAC2 SLC27A3 LRRC4C CDCA7L SLC35G2 SPINK1 TKTL1 DLK1 SALL2 SYNPR PDGFRA RASSF10 LRCH1 SCGB3A2 LIX1 FBXL16 TMEM74 IGFBP3 NBPF1 USP49 FZD3 DLL1 RBP1 BBS9 ELF5 SPHK1 CALB1 NPR3 MGARP TSPAN11 LIPA BTG3 PCDH9 RIPOR2 PGM2L1 SLC2A3 MAB21L2 ATP9A PRADC1 EDNRB AP1S3 FLT1 MCL1 PID1 NSG1 FOXG1 FRY SYBU FGD5 CCNG2 SLC35G1 THRB GALNT3 UNC5C ABCA5 GATA3 EFEMP1 CAND1 MATCAP2 LHFPL1 HES1 GLUD2 FAM114A1 LGALS8 RSPO2 SLC27A6 PNISR CHRM3 TACC1 SALL3 TSHZ1 C1orf53 CLU PTPRE BAG2 TMEM154 GPR155 PLOD2 CD9 TAC3 ELF4 SFMBT2 IL1RAPL1 CFLAR KCND2 IFITM1 F2RL2 PTGDR SNX25 CDH7 PDLIM1 PPIF LGALS1 PLD1 PTGER3 RNF217 GLYR1 LRP2 PATZ1 ST7L ZNF397 RIOX2 SYTL4 PROM1 THBS2 FGFR1

Column: tx400402j_si_002.xlsx-650-Unnamed_1
Caption: tx400402j_si_002.xlsx
Genes (514): ADGRB3 SLC25A30 TES MYLIP EDNRB KCTD12 NMRK1 KLF9 LACTB PDGFC GPR37 CIMAP3 CRIP1 STC1 SRPX TC2N MBNL3 EFNA1 COL12A1 ZFP42 TSHZ1 RAB20 MITF LY75 SLC25A12 RAB27B GADD45A SCML1 CDH1 COLEC12 TSLP PREX1 NAV3 CORO2A ONECUT2 PPP1R3B GALNT3 HERC5 CYRIA FOXP2 SMOC1 CDK6 SYT14 PRRG1 SLC10A4 CNR1 TEX15 SERPINB9 BAG2 AJUBA NR3C1 BMP5 ANXA2 GNG4 GSTM3 RAB29 AJAP1 TNIK RPRML RGS4 ME3 ADAMTS17 ASPHD1 NR2E1 NEFL CLIC6 ST8SIA3 LRRC34 SPINK2 RCAN1 VAMP8 BCO1 RHOQ PTGER3 CYP1B1 SALL2 DLL1 CXCL12 DOCK9 KLHL41 SLC25A21 CCNG2 SYNPR HACD1 OSTF1 CHL1 COL5A2 PNMA2 SLC16A3 CHAC2 TFAP2A PGK1 COL5A1 BEST4 KLHL14 LGALS3 PRKCB DPPA5 NPTX2 LHFPL1 DACT1 SCGB3A2 C8orf34 ZNF600 OPCML EFEMP1 KCND2 P4HA2 SH2D5 CPNE4 KIT CFTR MAMDC2 RFLNB SOX1 FABP7 TCIM TMEM154 CHST9 CPVL WIF1 SHISAL1 ST8SIA4 LHFPL6 COL14A1 ZPLD1 SFRP2 ENO1 EPHA1 MOXD1 NOCT RGCC FAM43A PLAAT1 SATB2 TNFSF9 SLC6A8 CLN8 ANG TFPI SELENOP AMIGO2 CA8 BNIP3 LRRC4 SYTL4 CHGB ITM2A RAB3C STMN2 RGMA LIPA KCNK12 KBTBD8 LHX2 BDNF TNFSF11 TMEM74 IFI16 TFAP2B CNTN1 NDRG4 PDPN DPP7 SPINK1 CGNL1 MFAP3L CASP8 NOG GPD1L EYA4 PLCG2 PRSS23 BCL11A MEIS2 PCDH20 FAM13C SLC1A1 JCAD GPC5 PRDM1 TRNP1 SGMS2 PARM1 ARID5B SOSTDC1 TACC1 ZIC3 SUSD3 USP28 CA12 CYP1A1 MCC BACE2 STYK1 SLC16A7 FOXD3 GABRB2 DMRT3 TAOK3 COL1A2 PRKCA GALE DTNA NAV1 ATF3 FGD5 DCAF4 SLC7A11 NFIA DPP10 DEPDC7 SLC1A3 ANXA5 GABRA5 PTX3 SGPP1 MICB RAB40B AKR1C3 EGFR NANOG GAP43 COL23A1 SKAP2 KLF5 ASXL3 S100A6 NSG1 GDAP1 LINGO2 COL6A3 LNX1 DLX4 LYPD6 NWD2 GABRB3 MATCAP2 GLT8D2 SMARCA2 HOPX PDIA5 LACC1 PPARA ATP2C2 DCC GRHL3 CTHRC1 RIMBP2 HCK LRRC4C MEF2C GJA3 RASSF10 BMPER SOX8 ACSL1 CALB1 S100A11 HAS3 CHST15 WNT4 HDAC9 ANO3 GPR160 ITPR1 ESRRG CNRIP1 NRDE2 FOXC1 BAMBI ADAMTS19 PCDH19 LAYN PAX7 HS6ST3 ETS1 PHLDA2 TBC1D30 VASH2 ARX DPYD FLT1 SEMA3C ITIH5 MAP3K5 FYB2 ITGA9 ICAM3 PLA2G4A DENND11 LYST SNX1 NQO2 SLC8A1 ZBTB16 LAMA2 EPAS1 CCDC136 TIFA SLC27A6 CDH6 FZD2 HAPLN1 NFE2L3 REEP1 ALPG SNAP25 DYNLT2 GABRA2 SLC6A16 TMEFF2 SEMA3E MACROH2A1 SLC40A1 ELAVL3 HLA-DQB1 SPMIP8 SOX9 OLFM3 CPE ACSM3 AFAP1L1 SOX11 AMER2 NKAIN3 SLIT3 RUNX1T1 SCG3 TOX3 RPS24 THSD7B NBPF1 PITX2 PAG1 CFAP95 DCX SLC35G2 CDCA7L RAB31 PAQR5 C6orf141 CALCB CLDN10 RHOBTB3 FABP3 COL21A1 PCDH10 PLOD2 CDH18 TFAP2C NR3C2 CEP126 LRP2 YPEL2 PFKP RELN PAX3 SEC24D ATRNL1 BEX5 TAGLN2 MANEAL CCM2L TPD52L1 SNCA IFITM1 GATA3 COBL PLP2 PLCE1 GPM6A FBXL16 DKK3 LIM2 NEFM CNMD RUNDC3B KLRG2 CAV2 SLC2A3 FEZF2 NMU GHR LRRC3B CARD19 GALNT18 KIF13A SLC39A8 C11orf96 ARHGAP18 PCLO LYN TRPC6 SLC46A3 GCH1 F2RL2 GPR85 TMEM163 CD9 DUSP5 HAS2 SLITRK6 GJB2 KISS1R DNER C3orf70 FZD5 CXCL5 LYSMD2 DCLK1 S1PR5 DENND2C FAM241A PKM NETO1 ELK3 FAM162B LMF1 ATP8B1 CNKSR2 LRP11 IFI30 POLR3G SDF2L1 CCDC3 NMNAT2 SLC7A10 CLDN11 SLC19A3 PDGFRA USP49 HPGD EPB41L3 N4BP2L1 SLC2A13 H2BC12 UGT8 GPR155 PDYN ABHD15 PDK1 GADD45G LUC7L SMKR1 RADX SCAF11 PRKCH EDN1 PLD1 SLITRK1 CHODL KCNK1 ENPP2 FAM114A1 NANS MGARP SLC18B1 DENND4A TMOD2 RNF43 HK2 PRSS12 TMEM144 GREM1 THRB CR1L NCAM1 MAOA SIX3 PIPOX STEAP1 ODAD3 VGLL3 PPIC GNG11 KCNJ13 ALCAM DLK1 RASGRP2 JPH1 TNN MT1X SALL3 HSPA12A AP1S3 ATP8B3 RBP1 SPP1 LDHA ZNF385B SNAI2 NEGR1 EXPH5 BMP4 PXDC1 PCDH9 TRPS1 S100A10 H2BC21 FBXO2 HACD4 TMEM64 DEPTOR CYB5A DRC11 RBMS3 LRRN3 SPOCK1 ENPP1 SULT1C2 ADAMTS1 TWIST1 MSX2

Column: tx400402j_si_007.xlsx-Sheet_1-Unnamed_1
Caption: tx400402j_si_007.xlsx
Genes (68): ZBTB16 SLC16A9 SUSD1 AP4S1 PON1 ZNF436 CROT TCF7L2 YPEL2 MACROD2 KIF16B FAM227B CAPN6 PLAGL1 KCNJ13 CELF2 APCDD1 NR2F2 ASCL1 C1orf53 KLHL5 MOSMO MYD88 MLLT3 FRY TP53I3 LRP2 NRG1 TNC CACNA2D3 LFNG GSDME SMAD2 JUP SMARCE1 MARCHF1 WDFY3 RAB3IP OGFOD1 OPRK1 DENND1A TYRO3 ZNF503 IGFBP3 SUSD6 PARVA GLUD2 LIX1 LHX2 GNAS ZFYVE16 ADGRL3 ABCA1 ADAMTS18 RBM15B GRIA1 PBX1 MXRA8 ZNF512B ST6GAL2 SEMA6D TPM1 SLCO1A2 NCOA2 EPHA3 KLF12 C10orf143 SOCS3

Column: tx400402j_si_007.xlsx-Sheet_1-Unnamed_3
Caption: tx400402j_si_007.xlsx
Genes (580): RBM6 ITFG1 AGO4 SOX4 CSTF2T PMEL PHYHD1 HNRNPC NYNRIN SIX3 RPA1 ZNF599 ATAT1 KIAA1671 SATB1 HBP1 NDP CNPY1 ARID4B NFYC SERPINF1 MAK IFT80 UPF3A TRIM33 DPP7 THAP1 PEX39 COL26A1 SUMO3 JMJD1C TM7SF2 PDE7A LCTL PRDM11 SALL2 TRIM13 NUDT12 MTBP ECPAS INTS7 SYT11 ST6GALNAC5 ZDHHC4 NELL2 RC3H1 GIGYF2 CELSR2 KMT2A SGSM2 CHCHD5 MED12 CLK4 PLAGL2 PITPNM3 LRRTM4 SLC9B2 LRRC4 KIN ZMYND11 ATP5F1C CERK ZPLD1 TSPAN18 FYB2 USP34 PCBD1 HDAC6 SANBR PLEKHO1 OCLN ATF7IP COL4A6 CNKSR2 ZNF362 CCDC171 NAA30 HEPH PBX3 MYCL MAN2A1 SNX33 AGBL1 SMAD1 ESD NKAIN4 RHBDD2 SETBP1 DAZL DRD4 DPF2 SETDB1 CERS2 TBL1XR1 DDX50 CTTN RPRD2 KLHL3 ZXDB PCDHB4 CEP135 CBLB PSEN1 ZNF135 ANKRD35 SMIM14 NAV1 KBTBD4 GTF2IRD2 ZNF277 PCDHB15 GOLGA1 C1QTNF12 C1orf21 FAM53C PBXIP1 PABPN1 PCF11 ZNF219 STON1 PGAP1 RARRES1 PCMTD1 MAMDC2 BAZ2B BUB1 CCDC177 FNDC5 CDH8 VCF2 DNAJC24 PPP1R3E TRPM3 SETD2 RASSF10 DDIT4L PDS5B RTN3 MICAL1 AMDHD1 SLC25A21 ALPK3 DCTD ZKSCAN3 CTCF TNFRSF19 CYP20A1 C1orf226 CAMK2N1 GLCCI1 ANOS1 TOP2B BPTF ADGRV1 RND2 WNT5B KBTBD11 CFAP210 TOR1A SLC27A3 CLHC1 TTC23L NKAIN3 ABCA5 ZDHHC2 RBM39 KIAA1549 ZNF784 KCNA5 ERMAP SORCS2 SMARCE1 CBX5 FUT9 KCND2 FBXO30 DYNC1H1 ENTPD4 GPLD1 SIAH1 GLI2 H2BC21 FHOD3 H2BC5 USP42 MTHFSD ZFX DENND11 GADD45G PTPRK THRAP3 FLRT3 CTNND2 NRDE2 USP49 ZFP37 ACIN1 ARHGEF7 GRINA SMOC1 MYLK SRSF11 CBX2 KAT2B PRR14L ABHD14A SALL4 RNF130 TADA3 RHNO1 ZNF608 THNSL1 EBLN2 CNTNAP1 PPOX ZBTB10 KCNK10 CEP68 TPM1 ZNF718 MSANTD3 MSRB2 TNFSF4 MFAP3L ZEB2 ZNF763 MIB2 IMMP1L CEMIP2 CDK12 CASP8AP2 PLXNC1 DLG3 MTMR3 PCDHB16 SV2A F2RL2 DYNLT2 AKAP12 HGSNAT TTN PAPLN PTX3 FEZF2 CCKBR HDGF PCDHB14 INAVA SNX25 ENPP4 MKLN1 DUSP28 RBM48 WASF3 CCNL2 YPEL1 SLC16A14 SPAST BARHL1 AZI2 PTPN21 TK2 PDS5A FNDC3A DERL2 RBM5 ADAM17 ZNF24 FYRD1 CCNG2 ARHGEF4 KLRB1 PURB NEO1 HOMEZ IRF7 GPC4 DENND1B TBL1X PALS1 RGMB CREBBP KIF13A CCDC102A TMEM254 PHC2 SVBP TMEM106B LRRC3B ASXL1 TLK2 MAOB HES5 SPIN3 N4BP1 PCDHB6 GOLGB1 MTNAP1 VCAM1 CXCR4 TAF9B FZD5 CLIP3 HESX1 SMAD2 SHROOM3 NBAS LRP2 ZNF827 FBN3 ST7L IP6K2 TLK1 CCDC121 DIPK1C MED16 INMT GPC3 ZNF385B RTKN2 IFNGR1 TBC1D30 PBLD TXNDC15 ZNF189 TNRC6C F8 MACF1 KIZ H2AC6 SULF1 GTF2I ZNF287 EPC1 CAMSAP1 CDK5RAP2 AP4S1 SSBP2 GPSM1 NT5DC1 PHF2 RAVER2 GGA2 MTERF2 CLIP1 TMEM80 KAT7 ARID2 GREB1L GKAP1 TMEM39B NEXMIF FBXL13 BEND5 MEPCE TEKT2 CA4 CTBP1 DPYSL3 AJUBA AVEN ZNF671 LGSN CLN5 PPWD1 ERAP1 NLGN1 NTF3 RGMA PTPN13 PNN SYF2 CIRBP GTF2H5 NFYB YBEY FAM227B POPDC3 ERBB2 RAB22A CELF2 NSUN7 LRIG1 INSM1 CPSF7 CACHD1 SPATA33 EPHB2 RALGPS2 LIX1 CCDC102B NXPH3 RHOU XDH OFD1 TMEM17 EFNA5 SYNC OTUD7B NR2E1 TMEM44 ZFTA CACNA2D4 TSPAN11 FGFR1 CRYBA4 CRYBA1 PHF10 TRNAU1AP NLGN3 MECP2 ZNF782 VPS13D PHACTR2 LPCAT4 NUB1 NAALAD2 ZSWIM7 DDX17 ARID1B MBD5 SLC6A8 PCDHB5 ZMYM3 ZNF140 NBR1 FCHSD2 TSC22D1 TSPOAP1 SMARCC2 DGAT2 NBPF1 RFX4 MACROH2A1 NRG1 DESI2 PRSS23 NCOA2 LIM2 EHMT2 ZNF618 SOX1 DDAH2 CFLAR SPOP GALNT10 SLC7A3 PER2 RTN1 PNCK AR ATF1 MED17 TPRA1 SLC6A16 OTX1 CNTN2 APOB LRRN1 EBF3 GSPT2 CHD2 PDE10A ZNF664 MAGI1 NDUFS4 EID3 SOCS6 SSX2IP FBN1 LRATD2 PBX2 TM9SF1 PLEKHA3 NSMAF MRPL39 CAND1 HS3ST3B1 BRD1 PBRM1 NIN SYNRG NACA GLT1D1 ZNF627 WDFY3 ZNF776 MIEF2 STK32A HECTD1 KMT2E NUP88 SOS1 ATXN7 LRRC41 FAM174B NSMCE4A ME3 APOM MOSMO PRMT8 FAM149A PLXDC2 KIRREL1 PTGDR HIF3A PCDHA2 SCUBE3 PPP6R3 GPRC5B STOX1 TMEM87A SALL3 ZSCAN31 FLOT2 HSD17B1 PHACTR4 BCOR PCDHB3 CCDC136 KAT6B ZNF710 ELAPOR2 ILDR2 ATP9A UIMC1 FAM131B SLC11A2 WFIKKN1 RALGAPA2 ZNF345 PCDH18 PCBP2 ZSCAN30 BEST4 BCAP29 LCOR C17orf100 CYP27C1 PAFAH1B1 MACROH2A2 PATZ1 TIMELESS KMT5B SPCS2 POU3F1 KCTD16 XYLT1 NRCAM EPC2 PPP1R9A TRPC4 IGDCC4 DHX30 RND1 MTA3 GRM3 PARP11 NPIPB3 ATOH7 TEAD2 CDK19 ZC4H2 PCDH17 ADD2 SCCPDH ATRX SEPSECS CYTH2 ZNF512B DYNC1LI1 PDLIM7 TRIM23 KRTCAP3 H2BC12 ARHGEF2 CELSR1 CALD1 CUX2 ZCCHC18

Column: tx400402j_si_007.xlsx-Sheet_1-Unnamed_5
Caption: tx400402j_si_007.xlsx
Genes (926): UNKL CAPS2 MTMR9 ZMAT1 TADA1 AKAP9 SCAI RUFY3 TOX4 GORAB BCAP29 APC DNAJC7 FAM168A NOVA1 TNRC6B PSIP1 BICRAL RNPC3 MLLT10 TRDMT1 COIL PPP2R5C GSTA1 WNK3 SIX5 IDI1 STOX1 CHKB PTPRS EXOC4 OTUB1 KIF23 RHNO1 HUWE1 SPATA18 PCBP2 MAP4 PRUNE2 AKT2 SRSF11 ZNF148 GPR180 MBTD1 CARD8 DNALI1 NIPSNAP1 TLE5 XRN1 GPATCH2L THAP2 SGPL1 HNRNPM TMED10 NRF1 XPO7 WDR26 ZC3H12C FAM124A ZNF467 VAPA CCDC136 FZD3 FAM76B PLPP5 RBM33 PCMTD1 CLEC18A CRB2 EPHA4 TRPM3 SYTL2 ARSG NKAIN3 ZNF506 PIGU GIT2 SLC25A53 PGM5 NRDC TTC14 TKT DTX3 SPIN3 TMEM134 DPY19L3 FBXL20 FCF1 TMEM121B UBN2 HNRNPLL MTNAP1 KBTBD2 RMP64 VWDE MAPK8 MIER3 CENPC FBXO7 SPINK5 MRPS5 SYF2 STAT5B RIMKLB ACRBP RBM26 CCDC150 GATAD2B ZNF207 ILDR2 FEZ1 SESTD1 GPX7 CDC14A RAB11FIP3 ZNF260 ZNF175 PLCH1 AR BCL10 STXBP4 TDRD3 EIF4G3 MFAP3L TPD52 STXBP3 NFATC4 RPS27 LDLRAD3 ZBTB44 DRC8 C2CD2 SMIM19 CHD1L PGAP1 MISO1 PURG CLTRN HNRNPH3 NF1 ZNF585A PPA2 MAP3K2 CADM4 GNRH1 INTS6 APBA2 ENO3 SCAF4 DNAJC18 ZFP1 STK4 NR1D2 METTL6 DDX6 NAA38 RPL31 TMEM74 THAP9 EML4 DHX36 KCNH5 RNF146 BACH2 ANKRA2 SUGP2 ANKRD6 GCNT1 DYNC2H1 INIP SGCB CD59 ZNF483 ELP4 TBL1XR1 POGZ HBS1L MED17 TMEM88 C1orf54 PHF1 SENP8 VPS72 LANCL1 THNSL1 LOC389831 NLRX1 ICE2 MAB21L2 ZFP30 FBXW4 TAPBP KIF20A BCO1 HSDL2 SLC9B2 PHYKPL CAP2 TLK2 CA11 C3orf38 RGS5 CHD9 DDRGK1 RNFT2 NR2C2 XRCC5 USE1 CBX2 ARGLU1 PROCA1 PDCD4 ZNF418 TRA2A DRAM2 COPG2 CCNG2 FLOT1 NUMA1 INTS14 TAGLN3 FSD1L TNRC6A ZNF391 PTBP1 YBEY FOXK1 FGFR2 PCM1 CENPV TAS2R4 PDE7A DPH6 PPP1R9A THY1 DCTD FAM219B FBN1 TARDBP ZSCAN26 KIAA1958 RSF1 WNK1 GKAP1 ABI2 MSI2 PARP8 MED13 ZNF496 TMEM67 CAVIN3 ZNF709 PHF6 CA14 SETDB1 GALP AP1S2 FAM3C SLC6A16 RPP30 SPAG5 HPS4 LRIG3 FGF9 PHTF2 CASD1 MYO9A CEPT1 USP11 RBBP4 ARID2 SNTB2 AGBL2 FNBP4 KHDC4 MARCHF6 ZKSCAN3 ELAPOR2 ZNF24 CREBZF MSL1 PPP4R3B ZNF561 FABP6 C5orf24 CFLAR RYR3 RASAL2 ZBED5 CCDC127 NIPA1 RPAIN P4HTM BCLAF1 NUCB2 SRSF4 ST7L RBM5 HPF1 ATF1 SLC13A3 LPCAT4 ARHGEF40 ZNF564 CENPF HDIP1 PHIP COLGALT2 KRR1 SYT11 CAPRIN1 GALNT10 PDLIM5 PRKRA LRRC34 ZNF644 STRAP RBM24 RAD52 PSMB7 CPT1C ING5 CAMK1 IFT74 HNRNPD EWSR1 CEP95 ARMCX1 SRSF12 CLCN2 ZNF606 CAMSAP1 ANKRD28 MARVELD1 XBP1 TCF12 MEGF10 GSK3B GALNT17 WDFY1 ADGRV1 CCDC90B CDC25C PRKACB FUS TXNDC15 RSBN1 PLXNC1 GK5 PPP1R3E RPA4 ABCC1 ZFYVE16 PRR5L GABPA FNDC3A PPP2R5E UGDH ADAMTSL1 TLE4 PCNX1 ERCC6L2 PSTK LRP12 MFNG CDH17 NBPF1 BCL7A QKI DMRT3 ZFAND5 DCAF13 ADA CNN3 TGIF1 WIPF2 NPR2 CCNT2 HSD17B14 TTC17 RBM4 TIA1 TAF1A NDUFB4 EXT1 EXOC7 SFRP2 CAPZA2 MYEF2 DHRSX SHLD1 MALSU1 CTSO CNOT3 DDX17 ZFP2 ZNF738 GLIS3 DENR ZNF577 PCDH18 GPR27 KATNBL1 ZNF346 CHD1 AXL UNC119 NSD1 DAB2 ERGIC2 IFT25 TTLL5 FBXL14 APPL2 HERC4 ZNF501 AZI2 RWDD2A ATG16L1 CEP83 ZNF618 MACF1 HDAC9 MPDU1 NAALAD2 PNISR USP42 RBM8A SFI1 ZNF521 UNC5D TTC23 TFDP2 MYCL ZNF25 TIMELESS KMT2A MIA2 RHOBTB1 FIG4 FICD CDH2 PAN3 ZNF254 SHISA2 KCTD15 TCERG1 TASOR GART POFUT2 C1orf21 ENTR1 DDB2 PIK3CA EZH1 WBP4 LAMA1 RALGAPA1 EID2B KIF15 MIDN CHD2 PRRG3 HNRNPA2B1 TBC1D26 ZSCAN18 SREK1 SCAF11 ILF3 PTPN13 PRKAR1A CCDC160 ALG10B HDGFL3 BDP1 DMTF1 KLHL28 TRIM8 EPHX2 NKTR TIGD4 CAND1 CFAP97 FRA10AC1 STAU2 MYNN ATG13 RCOR2 TEP1 PRIMA1 CNKSR2 ZNF493 PTGS1 WAC SLC38A9 PEX13 TRIM33 DHX30 ATAT1 UQCC6 TIAM2 NSUN6 DIDO1 ZNF253 SPAG9 ZDHHC17 FYRD1 FUBP1 FRMD5 BCL2L11 PDCD5 USP49 RASA2 TSC22D1 RPS15A TMF1 ACVR2B CCDC171 RAB18 GREB1L TMEM35A YPEL1 PDLIM7 SNAP23 DGAT2 LCOR ARNT2 DCUN1D4 DDX5 KNSTRN ZNF292 NUMB WDR11 WNT7B ZMYM4 HIF3A ZBTB20 CNOT4 INPP5E LEPROTL1 CIART PTPRG CREB3L4 C2orf68 NLGN1 MAGI1 GGA2 P2RX4 ZNF827 GON4L PAXBP1 VPS37A SYCE1L CALD1 KMT2E SMARCA1 IPO5 ATF7IP DCK ZNF85 USP51 ZNF569 HSF2 AGBL3 EXOC5 NAV1 INTU BLZF1 DLL1 VMO1 MTMR2 RCBTB2 OGT ERAP1 AS3MT LRP6 EPG5 SPAG7 MEX3A MVP SSX2IP KLHDC8B BTBD18 CEP70 PMS1 ERV3-1 ZNF225 NFYB FARP1 SAT2 AFF4 DPY19L1 CWC22 MEAF6 B4GALT4 DLK1 BBX MED6 DLG1 GPR143 MACROD2 UFC1 RUFY2 CNTNAP2 ZMYM6 AMIGO1 RIT1 ENAH DELE1 VANGL2 MSL3 NME3 IGSF21 ANGEL2 IRF9 EIF1 MOV10 BRWD1 FRAS1 SIRT5 DSTYK ODAD4 LUC7L3 NES C10orf88 TRAPPC11 CIRBP WRAP53 RSPO2 ATXN7 RC3H1 GTF2IRD1 RBBP6 KLHL13 RTN4RL1 TRIM32 SLAIN2 BTBD8 SLC7A6OS ZNF740 DENND6A TIMP3 ZNF785 P3H4 FRY EMSY TBL1X GLCCI1 PCGF3 CREBRF TMED4 ING4 SERPING1 ZKSCAN1 CLOCK CSNK1A1 ME3 ABCD4 ZNF333 ATRX OCLN SMAD1 ANAPC16 RNLS DLGAP4 ZNF638 PRMT1 PTGIS C12orf57 BPTF ZNF93 SOX12 USP13 OPN1SW SP3 RGMB C6orf136 ASTN1 KIF2C C6orf141 SDK2 EFS SNX13 PREPL SEC62 CPEB2 BKGD ZSCAN30 STRN3 NAPEPLD TAS2R14 GDAP2 ZNF570 NR2C1 SLC35G1 KLHL8 GALC SFRP1 TPR RNF145 GPR19 ATXN3 WTAP ZFP69B KPNA5 TRERF1 UBE2W LMO3 DHX57 NREP SOX2 ZNF226 TNFRSF25 ZBTB24 AKT3 SHC4 DNHD1 YLPM1 PRPF38A CFAP91 SCUBE2 SMAD9 CIRSR PCDHB2 MARCHF7 CYP4V2 KIZ ATAD2B R3HDM1 BCOR TMEM18 PTBP2 DCAF17 JRK PRKAA1 S100PBP CUL4A SNRPE CEP68 SCFD1 DST UPF3A NUP54 ZDHHC21 NRBP1 CLIP1 ABCA5 CWF19L2 ZBTB1 AHI1 FZD2 ZNF605 ACYP2 SGK2 ZNF555 ZMYM2 AKAP10 HEXA MAP3K12 ATPSCKMT MACROH2A1 TOX3 ZNF397 ZRANB1 LRCH3 MEX3B TMEM169 SLC39A6 ZNF451 TGFBR1 ADNP MOSMO USP34 INO80D ZNF512 METTL2B FBXL5 SIK3 NKAPD1 TRIM13 DNAJB14 ZNF280C SBNO1 CNTRL TMEM178A CHI3L1 XPO1 CEP57 EFHC1 ALKBH7 CDK19 PHF20L1 UBE2B ZSCAN20 PCDHB7 MBD4 ZFP69 EXO5 LIPT1 WDR41 NAA25 ZNF529 TMEM242 TLK1 TCF3 TMEM267 PNMA8A EIF5 USP47 MCM9 TIGD1 PTK2 TAOK1 DIAPH3 GATAD1 POU2F1 MED31 CDKL3 SYNE4 MMAA ARX RSKR ZNF415 PRKD3 SREK1IP1 TVP23A ATAD5 GDPD1 PBXIP1 EHBP1 RBPJ SUPT20H ZFP14 GPC6 PTCH1 WDR48 ZNF789 BBIP1 KANSL1 PAFAH1B1 FST GTF2A2 ZMYND11 HEPH TMEM106B ZSCAN9 ADAMTS9 DAAM1 PMF1 RIC8B ZBTB26 U2SURP IL1RAPL1 ZNF510 PEX2 HECTD1 POMZP3 GTF2H5 ADA2 TMEM8B FHIP2A CCAR1 LRRC8B SETD5 UBE2R2 MKLN1 BBS2 ZNF214 KCNG3 CTPS2 FAM135A STK38 NASP CPLANE1 TMEM218 UQCC1 NHLRC3 WNT10B RFX3 ADSS2 ZNF519 ZNF546 KCNH8 LCORL RNF130 ZNF302 KIF13A RC3H2 PDZK1 TEAD2 EEF1A1 GPBP1L1 TOP2A SHISAL1 SGO1 VAMP1 SMAD4 ZNF518B ECPAS ZNF3 RAB2B VPS13C ZBTB10 ZEB1 STAG2 KDM5C CCDC77 SF1 TNKS SOX11 N4BP1 SOX3 ITGA5 ZNF853 ZNF711 RICTOR GCNA DCAF8 FGFR1 GJC1 OARD1 WNT5B GPR173 FBXO16 ZNF280B MECP2
